Source: Rummagene, which extracts columns of genes from supplementary tables. Genes are given as human symbols even where the study used another organism, and not in the table's order.

Genes (8): CDH1 SNAI1 SNAI2 TWIST1 TWIST2 VIM ZEB1 ZEB2
Column: mmc1.pdf-2-Unnamed_0; mmc1.pdf-3-Unnamed_0

Paper: PMC12666832
